Paper: PMC4851184
Source: Rummagene, which extracts columns of genes from supplementary tables. Genes are given as human symbols even where the study used another organism, and not in the table's order.

Column: fmicb-07-00543.nxml--Type_assignment
Caption: Malaysian isolates complete genomes and complete coding sequences showed nucleotide similarity of 63–8**1**  Nucleotide and deduced amino acid similarity between Malaysian isolates and HRV-C referencesC6C42C23C22pat16C12C26C2C3C4C5C7C8C9C11C15C25C39C41C51
Genes (11): NUCLEOLIN C3 POLR3H CDK5RAP1 C9 C4A PLAC8 C2 C6 C7 C5
